Source: Rummagene, which extracts columns of genes from supplementary tables. Genes are given as human symbols even where the study used another organism, and not in the table's order.

Genes (11): F8 MAMLD1 F3 F11 F5 F10 ATP5PF F7 F12 F2 F9
Column: 41598_2025_Article_17537.nxml-Table_10-Faculty

Paper: PMC12391429
